Gene lists read by software from the paper's tables and supplementary files (Rummagene). Names were converted to human gene symbols, whatever the organism studied; row order is not kept.

Genes (15): GADD45B, HMOX1, CD1E, CAV1, CD3D, IGFBP5, SLC13A4, G0S2, CALCB, NEFM, HAND1, BAMBI, FLRT2, MGST1, SAT1
Column: 41467_2020_19465_MOESM4_ESM.xlsx-Sheet1-Supplementary_Data_1_Identified_feature_genes_for_three_scRNA-seq_datasets
Caption: feature genes is determined by the distribution of those importance scores (Methods). We identified **1**  Supplementary Data 1

Genes (27): GNG11, CYBB, PPBP, MNDA, CEBPB, G0S2, CST3, H2AC6, TMEM40, TREML1, ACRBP, MAP3K7CL, S100A9, TUBB1, NKG7, CD68, KLRF1, LYPD2, CLU, FAM111B, LYZ, TYROBP, S100A8, LILRB2, PF4, CAVIN2, TMSB4X
Column: 41467_2020_19465_MOESM4_ESM.xlsx-Sheet1-Unnamed_1
Caption: feature genes is determined by the distribution of those importance scores (Methods). We identified **1**  Supplementary Data 1

Genes (38): DBI, CLDN11, ACSBG1, CCL7, PRDX6, MOG, TMEM278, MS4A7, MRC1, APOD, KLK6, CD163, ADRB2, MYL1, FCGR1A, GAD1, TAC1, SERPINH1, TYROBP, SLN, HTR3A, CNP, LY6S, FOLR2, MBP, C1QA, C3AR1, C1QC, RBP4, USHBP1, PODXL, PF4, CCL2, CRYM, CCL24, RGS1, ARAP3, OPALIN
Column: 41467_2020_19465_MOESM4_ESM.xlsx-Sheet1-Unnamed_2
Caption: feature genes is determined by the distribution of those importance scores (Methods). We identified **1**  Supplementary Data 1

Paper: PMC7673125
